Gene lists read by software from the paper's tables and supplementary files (Rummagene). Names were converted to human gene symbols, whatever the organism studied; row order is not kept.

Genes (7): DNAJA4, DNAJC14, DNAJC17, DNAJC28, HSPA12B, HSPA5, PFDN2
Column: v1.xml-Table_2-Unnamed_0

Paper: PMC3483142
